Gene lists read by software from the paper's tables and supplementary files (Rummagene). Names were converted to human gene symbols, whatever the organism studied; row order is not kept.

Genes (10): RNF135, RNF5, TRIM25, EIF2AK2, LRPPRC, IFNAR2, TBK1, HSPD1, RIGI, IFIH1
Column: vaccines-13-00046.nxml-Table_2-Steps_of_Blocked_Signaling_Pathways

Paper: PMC11768843
